Paper: PMC7551901
Gene lists read by software from the paper's tables and supplementary files (Rummagene). Names were converted to human gene symbols, whatever the organism studied; row order is not kept.

Column: toxins-12-00545.nxml--Gene
Genes (9): TLR2 TICAM1 TLR4 TLR9 PPIA LY96 LBP CD14 IL6
